Paper: PMC7479141
Gene lists read by software from the paper's tables and supplementary files (Rummagene). Names were converted to human gene symbols, whatever the organism studied; row order is not kept.

Column: 41598_2020_70724_MOESM2_ESM.xlsx-S7_Gene_Cards_look-up-Unnamed_1
Caption: SNPs was associated with 28 outcomes after a stringent Bonferroni correction (P value < 4.63·**1**)  Supplementary Information 2
Genes (10): CDH2, FLNB, LMO4, MMS22L, R3HDM1, REC114, SLC27A6, SLC9C1, TMEM232, ZNF831
